Paper: PMC8842517
Source: Rummagene, which extracts columns of genes from supplementary tables. Genes are given as human symbols even where the study used another organism, and not in the table's order.

Column: fresc-02-789422.nxml--Unnamed_4
Caption: men were enrolled after giving informed consent. Details of the participant are presented in **Table 1**  Participant characteristics enrolled in the current trialC6T4C5C7T10C8T11
Genes (5): C5 C6 C7 CD4 CD2
